Paper: PMC7557999
Gene lists read by software from the paper's tables and supplementary files (Rummagene). Names were converted to human gene symbols, whatever the organism studied; row order is not kept.

Column: ao0c03315.nxml--Unnamed_0
Caption: (IFI27, IRF7, IRF1, and IFI16), and inflammatory transcription factor genes (JUN, NFKB2, and RELB) (**Table 3**)  PXA or PXB Upregulated the Expression of Inflammation Factors, Chemokines, Transcription Factors, and Apoptosis-Related Genesagene nameIL1AIL1BIL6IL18IL32IL33CXCL2CXCL3CXCL8CXCL10IFI27IRF7IRF1IFI16JUNNFKB2RELBXAF1IL24GADD45ADDIT3
Genes (21): IL18, IFI27, IRF1, IRF7, IL33, GADD45A, IL24, IL1B, IFI16, IL1A, DDIT3, CXCL8, RELB, IL6, CXCL3, CXCL2, CXCL10, JUN, XAF1, IL32, NFKB2
